Paper: PMC9968758 (part 2 of 2)
Source: Rummagene, which extracts columns of genes from supplementary tables. Genes are given as human symbols even where the study used another organism, and not in the table's order.

Column: Table_2.XLSX-DCM_DEGs_padj_0_05_FC_2-Unnamed_8
Genes (1012): AARS1, AASS, ABCE1, ABCF2, ABHD2, ABHD5, ABL1, ABTB2, ACLY, ACOT7, ACOT9, ACP1, ACSL4, ACSS3, ACTR3, ACVR1B, ADAMTS1, ADAMTS9, ADGRF5, ADGRG1, ADH1B, ADO, ADRM1, ADSL, AGFG1, AGO2, AGPAT5, AHCY, AHNAK, AHSA1, AK2, AK6, AKAP8, AKIRIN1, AKR1C1, AKTIP, ALAD, ALG13, ALOX5AP, ALPL, AMD1, AMIGO3, ANGPT2, ANKHD1-EIF4EBP3, ANKLE2, ANKRD2, ANPEP, AOX1, AP1S2, AP2S1, AP3D1, APEX1, APRT, AQP3, AQR, ARC, AREG, ARFGEF1, ARFGEF2, ARG2, ARL2BP, ARL4A, ARMC8, ARPC4, ARPC4-TTLL3, ARPC5L, ARPP19, ASNS, ASPSCR1, ATAD2, ATF3, ATF4, ATG101, ATG5, ATP11A, ATP13A3, ATP1A1, ATP1B1, ATP1B3, ATP2A2, ATP6V0B, ATP6V1B2, AUP1, B4GALT5, BAG2, BAG3, BAZ1A, BCCIP, BCL2L1, BCL2L13, BCL6, BCLAF1, BCR, BID, BLM, BLTP2, BLVRA, BMAL1, BMPR2, BRD4, BTG2, BTG3, BUB3, BYSL, BZW1, C11orf98, C1QTNF1, C3orf52, C5AR1, C6orf62, CA2, CACNB1, CACYBP, CADPS2, CALCRL, CALD1, CALM1, CALU, CAP1, CAPG, CARS1, CASP3, CAST, CAV1, CBFB, CBLB, CBS, CCDC6, CCDC86, CCL2, CCN1, CCNG1, CCNL1, CCT2, CCT4, CCT5, CCT6A, CCZ1B, CD163, CD164, CD44, CD55, CD59, CDC37L1, CDC42EP4, CDC50A, CDK2, CDK2AP2, CDKN1A, CDV3, CDYL, CEBPB, CEBPD, CEBPG, CELF1, CERS6, CFLAR, CGGBP1, CHAC1, CHD1, CHI3L1, CHIC2, CHMP1B, CHN2, CHORDC1, CHST1, CHST2, CHST3, CIAO2B, CITED2, CKS2, CLDND1, CLIC1, CLIC4, CLIP1, CLMN, CLTA, CLTB, CNIH4, CNN1, CNOT8, CNPY2, COA4, COBL, COMT, COPA, CORO1C, CPD, CPM, CREM, CRISPLD2, CRK, CRY1, CRYAB, CSDC2, CSGALNACT2, CSNK2A1, CTBP2, CTIF, CUL1, CUX1, CXCL8, CYLD, CYP4B1, DAZAP1, DCBLD2, DCTN5, DDX18, DDX19A, DDX21, DDX39A, DDX3X, DDX49, DEDD, DERL1, DERL2, DEXI, DGKD, DGUOK, DHCR24, DHX15, DHX9, DIAPH1, DIMT1, DLG1, DMPK, DNAJA1, DNAJB1, DNAJB4, DNAJB5, DNAJB9, DNAJC16, DNAJC2, DNAJC3, DPY19L1, DRC9, DSC2, DTNA, DUSP1, DUSP5, DVL1, DYRK1A, DYSF, EBP, EDEM3, EDNRB, EEF1E1, EFNA1, EGLN1, EHBP1L1, EIF1AX, EIF2AK3, EIF2B4, EIF2S1, EIF2S2, EIF3B, EIF3I, EIF3J, EIF4E, EIF4EBP1, EIF4G1, EIF5, EIF5B, EIF6, ELK1, ELK4, ELL2, ELOC, ELOVL5, EMC3, EMC6, EMC8, EMP1, EMP3, ENO1, ENPP4, ENTPD6, ENTR1, ENY2, EOLA1, EPHA2, ETF1, ETNPPL, ETS2, EXOSC4, EZR, FADS3, FAM20B, FAM216A, FAM32A, FAM47E-STBD1, FARSA, FASN, FCER1G, FCGR3B, FCN3, FEM1B, FERMT2, FGF22, FGF7, FGR, FHL1, FKBP4, FKBP5, FLAD1, FLII, FLNC, FLOT1, FNDC3A, FOSL1, FOSL2, FOXK2, FOXO3B, FPR1, FRMD4A, FTL, FTSJ1, FUS, G6PD, GABPB1, GADD45B, GALNT1, GAREM1, GAS7, GBE1, GCLM, GFOD1, GFPT1, GFPT2, GGT5, GIT2, GLRX2, GLRX3, GLS, GLUL, GNB1, GNG12, GNL2, GNMT, GOLPH3, GOLT1B, GOSR2, GPHRA, GPR4, GPS2, GPX1, GPX3, GRAMD2B, GRB10, GRB14, GRPEL1, GSPT1, GTF2E2, GTF2F1, GTF2H1, GTF2IRD1, GTF3C2, GTPBP2, GTPBP4, GYG1, H2AC19, H2AX, H2AZ1, H2BC12L, H2BC5, HAMP, HCLS1, HEATR1, HGS, HIPK2, HIPK3, HK2, HMGCS2, HMOX2, HNRNPA1, HNRNPAB, HNRNPDL, HNRNPF, HNRNPH1, HNRNPR, HOMER3, HOPX, HPCAL1, HSP90AA1, HSP90AB1, HSP90B1, HSPA13, HSPA14, HSPA1L, HSPA4, HSPA5, HSPA6, HSPA9, HSPB1, HSPB2, HSPD1, HSPE1, HSPH1, HTATIP2, HYAL2, HYOU1, IARS1, ICAM2, IFI16, IFITM2, IFITM3, IFNGR1, IFRD1, IFRD2, IL13RA1, IL15RA, IL17RA, IL1R1, IL1R2, IL1RAP, IL24, IL33R, IL6, IL6R, IL6ST, ILF2, ILF3, ILRUN, IMP4, INHBB, INTS12, INTS15, IPO4, IPO5, IPO7, IRAK1, IRS2, ISG20, ITGA5, ITGB1, ITPKC, ITPR3, ITPRID2, JAK1, JMJD6, JOSD1, JPT1, JTB, KCND3, KCNK1, KCTD12, KIAA0040, KIDINS220, KIF1B, KLF10, KLF4, KLF5, KLF6, KLF9, KLHL21, KLHL3, KLHL41, KPNA1, KPNA2, KRT18, KRT8, LAD1, LAPTM5, LARP6, LDHA, LDLR, LIMS4, LMCD1, LPCAT3, LPIN1, LPP, LRRC59, LRRC8B, LRRFIP2, LSAMP, LSG1, LSM7, LYVE1, M6PR, MACROH2A1, MAFF, MAGOHB, MAGT1, MALT1, MAN1A1, MAP1LC3B, MAP2K1, MAP2K4, MAP3K6, MAP4K5, MAPK1, MAPK14, MAPKAP1, MAPKAPK2, MAPRE1, MARK3, MAST2, MAT2A, MAZ, MBNL1, MBNL2, MCFD2, MCL1, MED8, MERTK, MET, METTL22, MFAP3, MFHAS1, MGAT2, MICALL2, MID1IP1, MKNK2, MPDU1, MPP3, MPRIP, MPZL1, MRPL18, MRPL3, MRPL42, MRPS12, MRPS17, MRTO4, MSH6, MSL1, MSN, MT1F, MT1G, MT1H, MT1HL1, MT1M, MT1X, MT2A, MTCH1, MTCH2, MTFR1, MTHFD2, MTMR1, MTMR4, MTUS1, MYC, MYDGF, MYH6, MYH9, MYO16, MYOT, NAA15, NAA50, NADK, NAMPT, NANS, NASP, NBPF26, NCAM1, NCBP1, NCBP2, NCLN, NCOA3, NDUFAF4, NEDD9, NF2, NFIL3, NFKBIB, NFKBIE, NGLY1, NHP2, NID1, NIPA2, NIPBL, NKX3-1, NMB, NME1, NME2, NMT1, NOL7, NOLC1, NOP10, NOP16, NOS3, NPAS2, NPC1, NPM1, NPTX2, NQO1, NRAP, NRAS, NRBP1, NRIP1, NSDHL, NT5DC2, NUDT4B, NUP188, NUP88, NUS1, NXT1, ODF2, OPN3, ORMDL2, OSBPL11, OSMR, OTUD4, P2RX5, PAFAH1B1, PAICS, PAK1IP1, PALLD, PALM2AKAP2, PAPOLA, PARD3, PARVA, PCDHGA3, PCID2, PCMT1, PCNT, PDAP1, PDCD11, PDCD6IP, PDE4D, PDIA4, PDIA6, PDK4, PDLIM4, PDLIM5, PDPN, PDXK, PEA15, PECAM1, PELI1, PELO, PES1, PGD, PGM3, PHB1, PHLDA2, PHTF2, PI4K2A, PI4KB, PICALM, PIEZO1, PIGH, PIK3R3, PIM1, PITPNA, PITPNC1, PLA2G2A, PLAUR, PLEKHO1, PLIN2, PLIN3, PLP2, PLXNA1, PLXNA2, PLXNB1, PMFBP1, PMM2, PNO1, PNP, POGLUT1, POLD2, POLE3, POLR2D, POM121C, POP7, POR, PPA1, PPARG, PPFIA1, PPIA, PPL, PPM1G, PPP1CA, PPP1R14B, PPP2CB, PPP3CC, PPRC1, PQBP1, PRDM2, PRDX1, PRDX6, PRKCH, PRORP, PRP4K, PRPF4, PSAT1, PSMA3, PSMD11, PSMD12, PSMD8, PSME3, PSME4, PTBP1, PTEN, PTGER3, PTP4A2, PTPN1, PTPN12, PTPRE, PTPRG, PTRH2, PTS, PTX3, PUS1, PVR, PWP1, PWP2, PXDC1, QSOX1, R3HDM4, RAB15, RAB1A, RAB22A, RAB27A, RAB3GAP1, RAB5A, RAB5C, RAB9A, RABAC1, RABEP1, RAD51C, RALY, RAMP1, RAN, RANGAP1, RARRES1, RASSF4, RBL2, RBM8A, RCAN1, RELA, RERE, REV1, RHOC, RHOD, RIOK3, RIPK1, RIPK2, RMC1, RNF126, RNF13, RNF19A, RNF41, RPL14, RPL15, RPL17-C18orf32, RPL18, RPL35, RPL6, RPLP0, RPN2, RPS16, RPS19, RPS3, RPS5, RPS6, RPS6KA2, RPS7, RRAS2, RRP12, RRS1, RSRC2, RTN4, RUBCN, RXYLT1, S100A11, S100A8, S100A9, SAA2, SAMHD1, SAP30, SAP30BP, SAR1A, SAT1, SBF1, SBNO2, SCARB2, SCD, SDF2L1, SEC14L1, SEC23A, SEC23B, SEC23IP, SEC61A1, SEC61B, SEC61G, SEH1L, SEL1L, SELENOT, SERBP1, SERP1, SERPINA3, SERPINB1, SERPINB8, SERPINE1, SETX, SGK1, SH3BGR, SH3GLB1, SHC1, SHMT2, SHQ1, SIAH2, SIK1, SLA, SLC12A4, SLC19A2, SLC1A1, SLC1A3, SLC1A5, SLC20A2, SLC22A5, SLC25A14, SLC29A2, SLC2A1, SLC2A14, SLC2A3, SLC38A1, SLC38A2, SLC39A14, SLC4A7, SLC52A2, SLC7A1, SLC7A2, SLC7A6, SLC7A8, SLCO2A1, SLCO3A1, SLCO4A1, SMAD5, SMARCA4, SMN2, SNN, SNRPA1, SNRPB, SNRPD1, SNRPG, SNX1, SNX4, SORT1, SOS1, SOS2, SPAG9, SPCS2, SPCS3, SPHK1, SPINK1, SPTLC1, SPTLC2, SPTSSA, SRF, SRGN, SRM, SRP19, SRP72, SRPK2, SRPRA, SRPRB, SRPX, SRPX2, SRSF1, SRSF10, SRSF3, SRSF7, SS18L2, SSBP2, SSR1, SSR3, SSRP1, STAT3, STC1, STEAP3, STIP1, STK17A, STRAP, STX12, STX3, STX4, STXBP2, SUMO3, SUN2, SYNCRIP, SYPL1, SZRD1, TANK, TASOR2, TDG, TEAD4, TES, TESK1, TEX30, TFE3, TFPI, TFPI2, TGFB2, TGFBR2, TGFBR3, TGIF1, TGIF2-RAB5IF, TGM2, THBD, THBS1, THEMIS2, THOC5, TICAM1, TIMM17A, TIMM23B, TIMM44, TIMP1, TIMP3, TIMP4, TINAGL1, TKT, TLK2, TLR2, TM4SF1, TM9SF1, TMBIM6, TMCO1, TMED5, TMEM135, TMEM165, TMEM208, TMEM43, TMEM70, TMX1, TNC, TNFAIP6, TNFRSF10B, TNFRSF11B, TNFRSF12A, TNFRSF1A, TNFSF12-TNFSF13, TNIP2, TNS1, TOP1, TP53BP2, TPRKB, TPST2, TRA2B, TRAFD1, TRAM1, TRAPPC3, TRIM27, TRMT1, TSPAN3, TSPYL2, TSR1, TTLL12, TUBA1C, TUBA3D, TUBA4A, TUBB, TUBB2B, TUBB3, TUBB4B, TUBB6, TUBG1, TWF1, TXLNA, TXN, TXNRD1, U2AF1, UAP1, UBC, UBE2D3, UBE2G2, UBE2J1, UBE2L3, UBE2N, UBE2S, UBE3A, UBE3C, UBFD1, UCHL3, UGCG, UGP2, UPP1, USO1, USP12, USP34, USP7, UTP18, UTP6, VAMP5, VARS1, VCL, VCP, VEZF1, VPS13D, VPS26C, VSIG4, WAPL, WARS1, WDR1, WDR46, WDR74, WDR77, WTAP, XBP1, XPOT, XRCC4, YARS1, YBX3, YKT6, YWHAZ, ZCCHC2, ZFP36, ZMYND8, ZNF143, ZNF207, ZNF593, ZPR1, ZYX

Column: Table_2.XLSX-ICM_DEGs_padj_0_05_FC_2-UPREGULATED_GENES
Genes (37): AKAP13, ANKRD34C, ATP2B4, BST2, CARNS1, CXCL2, DPYSL3, EXT1, FREM1, GAB3, GJD3, HBA2, HLA-B, HLA-C, HLA-F, HLA-G, ITIH5, KCNN3, MAGED2, MX1, NOTCH3, P2RY8, PARP14, PIK3C2B, PPP1R10, PSMB9, SNCA, SP110, SPTBN1, SVIL, THSD4, TJP1, TLL2, TNNT1, TNXB, TRRAP, XPO4

Column: Table_2.XLSX-ICM_DEGs_padj_0_05_FC_2-Unnamed_2
Genes (588): A2M, ABCA8, ABHD10, ACOX2, ACTMAP, ADA2, ADAMTSL3, ADAR, ADD3, ADGRA2, ADH5, AGRN, AKAP11, AKR7A2, ALDH5A1, ALDH9A1, AMT, AMZ2, ANK1, ANK2, ANKHD1-EIF4EBP3, ANKMY2, ANOS1, ANP32E, ANXA4, AP3M2, APLNR, APLP1, APLP2, AQP1, ARHGAP1, ARHGEF3, ARIH2, ARMCX2, ARMCX6, ARMH3, ASAH1, ASAP2, ASMTL, ASPN, ASXL2, ATP5IF1, ATP6V0E2, ATP8A1, ATRAID, BAZ2B, BBS10, BCAM, BDH2, BEX3, BGN, BHLHE41, BICC1, BRD3, BTN3A1, BTN3A2, C11orf21, C11orf71, C1orf54, C5orf15, C6, CALD1, CALM3, CAMK2N1, CAT, CAVIN1, CCDC28A, CCDC90B, CCL5, CCND1, CCND2, CCNG2, CCNI, CD74, CDC16, CDIPT, CDK5RAP3, CEP57, CEP68, CETN3, CFAP20, CFH, CFHR1, CHMP5, CILP, CLC, CLNS1A, CLSTN1, COL14A1, COL15A1, COL16A1, COL1A1, COL1A2, COL21A1, COL3A1, COL5A1, COL6A1, COLEC11, COLEC12, COLGALT2, COMMD3, COMMD8, COPS7A, COPZ2, COX11, COX15, CPA3, CPE, CPNE3, CPT2, CREBL2, CRY2, CRYM, CTDSPL, CTF1, CTSF, CTSH, CTSK, CTSO, CUTA, CX3CR1, CXCL12, CXCL14, CYP46A1, DBP, DCHS1, DCN, DDAH2, DDB2, DDHD2, DDX17, DDX3Y, DELE1, DENND10, DENND1B, DET1, DGLUCY, DIO2, DNASE1L3, DNM1, DOP1A, DPEP2, DPT, DPYSL2, DPYSL3, DSC1, DZIP3, ECM2, EDNRA, EFCC1, EFEMP1, EFEMP2, EHD3, EIF1AY, EIF2AK2, EIF3L, ENPP2, ENTPD1, EPB41L1, EPB41L2, EPHA3, EPHX2, ERI2, ERLIN2, ESR1, EVL, EXOC7, EXT1, EZH1, F2R, F8A3, FAM110B, FAM111A, FAM117A, FAM13A, FAP, FBLN1, FBLN2, FBN1, FBXO9, FEZ1, FGF1, FGGY, FHOD3, FKBP9, FMOD, FRMD4B, FRZB, FSCN1, FTO, FUCA1, FXYD6, FYCO1, FZD1, FZD7, GALNT11, GALT, GATD3, GATM, GJA1, GLOD4, GLRX, GLT8D1, GLT8D2, GLYR1, GM2A, GNB5, GNPDA1, GOLGA1, GOLGA8N, GPRASP1, GRM1, GRN, GSAP, GSN, GSTA4, GSTK1, GTF2E1, GUCY1B1, H2AC25, H2AC6, HADH, HBA2, HBB, HBD, HCFC1R1, HDAC9, HEG1, HERC1, HERC6, HEY1, HLA-A, HLA-DMB, HLA-DPA1, HLA-DPB1, HLA-E, HLF, HLTF, HMGB2, HMGCL, HMGN2, HMGN3, HPGDS, HSD17B8, HSPA2, HTRA1, IDH3B, IFFO1, IFI44L, IFIT1, IFIT3, IGFBP5, IGSF3, IL33, IQGAP2, IQSEC1, ISCU, ISLR, ITFG1, ITGAX, ITGB5, ITGBL1, ITIH5, ITM2A, ITM2B, ITPR1, IVNS1ABP, JAG1, JAM2, JAM3, KAZALD1, KCNA5, KCNJ4, KCNMA1, KCNMB2, KCNN3, KCNS3, KDELR3, KDM3B, KDM5D, KIF22, KIT, KLHDC2, KLHL7, LAMA4, LAMB2, LAMC1, LAPTM4B, LDB2, LEPROT, LEPROTL1, LHFPL6, LIMA1, LIMCH1, LOC728392, LRPAP1, LRRC17, LRRC49, LSP1, LTBP1, LTBP2, LTBP4, LUM, LYRM9, MACF1, MAGED1, MAGED2, MAN1C1, MAN2B2, MAP3K7, MAP4, MARCKS, MASP1, MCM2, MCM6, MDFIC, MED14, MEF2C, MEOX2, MFAP4, MFAP5, MGAT5, MICOS10-NBL1, MID1, MLLT3, MME, MMP2, MN1, MOAP1, MOXD1, MPI, MPPE1, MRPL16, MSRB2, MTMR11, MX1, MXRA5, MXRA8, MYBL1, MYH10, MYH11, MYO10, MYOF, MYOZ1, NAB1, NAP1L3, NBEA, NBN, NBPF1, NCDN, NDFIP1, NDN, NDRG3, NEBL, NEK1, NENF, NFASC, NFE2L1, NFIB, NFYC, NIBAN1, NID2, NISCH, NIT2, NLRX1, NME4, NOTCH2, NOTCH3, NPPA, NPR3, NR0B2, NR3C1, NREP, NRP1, NUP37, OAZ2, OGA, OGDHL, OGN, OLFML1, OLFML2A, OLFML3, OMD, ORAI3, ORC3, P2RX5, P2RY13, PAMR1, PBXIP1, PCCB, PCGF2, PCOLCE, PCOLCE2, PCSK5, PCYOX1L, PDE1A, PDE1C, PDGFC, PDGFD, PDGFRL, PEG3, PENK, PER3, PEX10, PEX7, PGAP4, PGBD5, PHF11, PHLDA1, PIGK, PIGP, PIK3IP1, PKIG, PLA2G4C, PLA2G5, PLAGL1, PLBD1, PLCB4, PLCE1, PLCG2, PLSCR4, PLXDC1, PMS1, PNISR, PNMA2, PNPLA4, POP5, PPDPF, PPIC, PPP1R12B, PPP1R3C, PPT1, PRKACB, PRMT2, PROM1, PRORP, PRUNE1, PSIP1, PSMB10, PTGIS, PTN, PTPA, PTPRA, QPRT, R3HDM2, RAB3A, RAB40B, RABGAP1, RABGAP1L, RAPGEF2, RASL11B, RBFOX2, RCBTB2, RECK, RETREG1, REX1BD, RGL1, RGN, RGS3, RGS4, RGS5, RGS6, RHOBTB1, RIN2, RNASET2, RNF103-CHMP3, RNF144A, RNF187, ROBO1, RPRD2, RPS10-NUDT3, RPS27L, RPS4Y1, RSRP1, S100PBP, SATB1, SCRN1, SCUBE2, SEC31A, SELENOP, SEMA5A, SERPINI1, SFRP1, SFRP4, SGCE, SGCG, SH3BGRL, SIRT3, SLC16A2, SLC25A11, SLC27A6, SLC29A1, SLC2A10, SLC30A1, SLC35E2B, SLC46A3, SLC67A1, SLIT3, SMARCA2, SMARCAL1, SNX1, SOD3, SORD, SORL1, SP110, SPARC, SPATA20, SPG11, SPIN2B, SPTAN1, SPTBN1, STAT4, STK38L, STX16, STX7, SULF1, SULT1A1, SULT1A4, SUOX, SVEP1, SVIL, SYF2, SYNGR1, SYNPO2L, SYNRG, TAPBP, TAPBPL, TAX1BP3, TCEA2, TCF4, TCF7L2, TCFL5, THAP12, THBS2, THBS4, THYN1, TJP1, TLL2, TLN2, TMEM135, TMEM14A, TMEM80, TNFSF10, TNFSF12-TNFSF13, TNMD, TNS3, TNXB, TPCN1, TPPP3, TRAK1, TRAK2, TRIL, TRIM22, TRIM45, TRMT5, TSPAN6, TSPAN9, TTLL1, TUBA1A, TXN2, TZMP1, UBE3B, UFSP2, UROD, USP48, VAMP3, VDAC3, VGLL4, VPS35, VPS41, VPS45, VPS52, VSNL1, WFS1, WIPF1, WLS, XPA, XPC, YEATS2, ZBED1, ZBTB22, ZC3H4, ZEB1, ZMYM4, ZNF277, ZNF415, ZNF423, ZSCAN18

Column: Table_2.XLSX-ICM_DEGs_padj_0_05_FC_2-Unnamed_3
Genes (168): ACTA2, ADAMTSL5, AEBP1, ANTXR1, AOC3, APLP1, APOA1, ARID5A, ASPN, BCL3, BEX1, BGN, BHLHE40, BOC, BRSK1, C11orf96, C12orf75, C16orf89, CA3, CCDC3, CCDC80, CCL14, CCL3, CCL4L2, CCL5, CCL8, CCN1, CCN2, CD3D, CD74, CDC42EP5, CENPA, CFH, CHRDL1, CIMAP1B, CLDN5, COL14A1, COL16A1, COL1A1, COL1A2, COL9A1, COMP, CPXM2, CRABP2, CRISPLD1, CSRP1, CTSK, CX3CL1, CXCL10, CXCL2, CXCL8, CXCL9, DCN, DNAAF3, DNASE1L3, DPT, ECM2, ECRG4, EGR1, EGR2, EGR3, EIF4EBP3, ELN, F2R, FAP, FBLN1, FBLN2, FLNA, FMOD, FOS, FOSB, FRZB, GADD45B, GEM, GSN, HBA1, HBA2, HBB, HLA-B, HLA-DQA1, HSPA2, HTRA1, ID4, IER2, IER3, IGF1, IGLL5, IL32, IRX6, ISG20, ISLR, ITGA8, ITGBL1, ITIH4, JUN, JUNB, KIAA1755, LMOD1, LSP1, LTBP2, LTBP3, LTBP4, LUM, MAFK, MAP3K7CL, MATN2, MCAM, MDK, MFAP4, MGP, MKRN2OS, MMP19, MMP2, MRC2, MT2A, MXRA5, MXRA8, MYH11, NPPA, NPPB, NR4A1, OGN, OMD, PENK, PHLDA1, PI16, PLEKHG2, PLVAP, PODN, POSTN, PPDPF, PRELP, PTN, RAMP2, RARRES2, RGS11, RGS4, SCUBE2, SDSL, SERPINE2, SFRP4, SIK1, SLC6A6, SMOC2, SMOX, SNAP47, SOCS3, SOD3, SPARC, SSC5D, STAT4, STC1, SULF1, SYTL2, TFF3, THBS2, THBS4, THY1, TIMP2, TNFAIP2, TNFRSF4, TNNI1, TNNT1, TPM3, UCHL1, WNT9A, ZFP36, ZSCAN18

Column: Table_2.XLSX-ICM_DEGs_padj_0_05_FC_2-Unnamed_4
Genes (83): A1BG, A2M, ACTN1, ACTN4, AEBP1, AHSG, AMBP, ANG, ANKRD1, ANXA4, APOA1, APOA2, APOA4, APOB, APOC1, APOC2, APOC3, APOE, APOH, BGN, C1QB, C3, C4B, CA1, CA2, CA3, CFH, CISD2, CLEC3B, CLU, COL14A1, COL18A1, CRK, DDAH1, DES, EFEMP1, EHD3, F12, GATM, HBA2, HBB, HBD, HNRNPC, HNRNPH3, HPX, HRG, HSPA2, HSPB6, IFIT3, IGK, ITIH1, ITIH2, KNG1, LMNA, LTBP2, LUM, MFAP4, MFGE8, NES, OXCT2, PRELP, RBP4, SAA4, SERPINA4, SERPINA6, SERPIND1, SERPINF1, SH3GLB2, SLC4A1, SOD3, SVIL, SYNM, SYNPO2L, TECR, TF, TGFBI, THBS4, TSPAN14, TTR, UCHL1, UQCR11, VCAN, VIM

Column: Table_2.XLSX-ICM_DEGs_padj_0_05_FC_2-DOWNREGULATED_GENES
Genes (42): AASS, ACSS3, ADH1B, C1QC, C1orf162, CCNQ, CD163, CHAC2, CPM, CSDC2, EVI2B, F13A1, FKBP5, GDPD1, GLUL, GRB14, IL33R, IL6R, ITGAM, LYVE1, MAMDC2, MANEA, MARK3, MRC1, MT1X, NID1, P2RY12, PALLD, PID1, PIERCE2, PLA2G12A, PLCXD3, POLR1D, RNASE2, RNASE6, SLC2A1, ST6GALNAC3, TMT1A, TMTC1, USP31, VSIG4, ZNF682

Column: Table_2.XLSX-ICM_DEGs_padj_0_05_FC_2-Unnamed_9
Genes (933): AARS1, AASS, ABCB1, ABCE1, ABCF1, ABCF2, ABHD2, ABHD5, ABL1, ACLY, ACOT9, ACP1, ACSS3, ACTR5, ADAMTS1, ADAMTS9, ADGRF5, ADGRG1, ADH1B, ADRM1, ADSL, AGFG1, AGO2, AHCY, AHNAK, AHSA1, AK2, AK6, AKAP8, AKIRIN1, AKR1C1, AKR1C3, ALG13, ALPL, AMD1, AMIGO3, ANGPT2, ANKHD1-EIF4EBP3, ANKLE2, ANKRD2, AOX1, AP1S2, AP3D1, APBA3, APEX1, AQP3, AQR, ARAF, AREG, ARFGEF2, ARG2, ARHGDIA, ARL2BP, ARMC8, ARPC5L, ASCC2, ASNS, ATF3, ATF4, ATG101, ATG5, ATP11A, ATP13A1, ATP13A3, ATP1A1, ATP1B1, ATP1B3, ATP2A2, ATP6V0A2, ATP6V0B, AUP1, B4GALT3, B4GALT5, BAG2, BAG3, BAZ1A, BCAP29, BCCIP, BCL2L1, BCL6, BCL7B, BCLAF1, BCR, BICD2, BID, BLM, BLTP2, BMAL1, BRD4, BRMS1, BUB3, BYSL, BZW1, C11orf98, C1QTNF1, C1orf21, C3orf52, CA2, CACNB1, CACYBP, CALU, CARS1, CAST, CAV1, CBFB, CBLB, CBS, CCDC86, CCHCR1, CCN1, CCNB1IP1, CCNG1, CCT2, CCT4, CCT5, CCT6A, CCT7, CCZ1B, CD163, CD164, CD55, CD59, CD63, CDC37L1, CDC42EP4, CDC50A, CDH19, CDK13, CDK17, CDK2, CDK2AP2, CDKN1A, CDV3, CDYL, CEBPB, CEBPD, CEBPG, CELF1, CENPN, CEP170B, CERK, CERS6, CFLAR, CGGBP1, CHAC1, CHD1, CHMP1B, CHN2, CHORDC1, CHST2, CHST3, CHUK, CIAO2B, CITED2, CLDND1, CLEC16A, CLIC4, CLIP1, CLMN, CLTB, CNIH4, CNN1, CNOT8, CNPY2, COA4, COBL, COPA, COPS3, CPM, CPT1A, CREB3, CREM, CRISPLD2, CRK, CROCC, CRP, CRY1, CRYAB, CSDC2, CSF1, CSNK1A1, CSNK2A1, CTBP2, CTNNA1, CTTN, CUL1, CXCL8, CYLD, CYP4B1, DAZAP1, DCAF11, DCBLD2, DCUN1D4, DDX18, DDX19A, DDX21, DDX23, DDX39A, DDX3X, DEDD, DENND4A, DERL1, DERL2, DGKD, DGUOK, DHCR24, DHX15, DHX9, DIAPH1, DIMT1, DLG1, DMPK, DNAJA1, DNAJB1, DNAJB12, DNAJB2, DNAJB4, DNAJB5, DNAJC16, DNAJC3, DNM2, DRC9, DSC2, DTNA, DUSP1, DUSP5, DUSP7, DVL1, E2F8, EBP, EDNRB, EEF1E1, EGLN1, EHBP1L1, EIF1AX, EIF2AK3, EIF2B4, EIF2S1, EIF2S2, EIF3B, EIF3I, EIF3J, EIF4E, EIF4EBP1, EIF4G1, EIF5, EIF5B, ELK1, ELL2, ELOC, ELOVL5, EMC3, EMC6, EMC8, EMP1, EMP3, ENO1, ENPP4, ENTPD6, ENTR1, ENY2, EOLA1, EPAS1, EPHA2, EPS15L1, ETF1, ETNPPL, ETS2, EXOSC4, EZR, FADS3, FAM20B, FAM47E-STBD1, FAM89B, FARSA, FASN, FCN3, FEM1B, FEM1C, FERMT2, FGF22, FGF7, FHL1, FKBP4, FKBP5, FLAD1, FLII, FLNC, FLOT1, FOSL1, FOSL2, FOXK2, FOXO3B, FSTL3, FTSJ1, FUS, GABPB1, GADD45B, GAL, GALNT1, GAREM1, GART, GBE1, GCGR, GCLM, GFOD1, GFPT1, GFPT2, GFUS, GGT5, GIT2, GLRX2, GLRX3, GLS, GLUL, GMEB1, GNB1, GNL2, GNL3L, GNMT, GOLPH3, GOLT1B, GOSR2, GPHRA, GPR4, GPS2, GPX3, GRAMD2B, GRB14, GRIK1, GRK6, GRPEL1, GSE1, GSPT1, GTF2F1, GTF2IRD1, GTF3C2, GTPBP4, GTPBP6, GYG1, H2AC19, H2AX, H2AZ1, H2BC12L, HAMP, HGS, HIPK2, HK2, HMBS, HMG20B, HMOX2, HNRNPA1, HNRNPAB, HNRNPDL, HNRNPH1, HNRNPR, HNRNPU, HOPX, HPCAL1, HSP90AA1, HSP90AB1, HSP90B1, HSPA13, HSPA1B, HSPA1L, HSPA4, HSPA6, HSPA9, HSPB1, HSPB2, HSPD1, HSPE1, HSPH1, HYAL2, HYOU1, IARS1, ICAM2, ID1, IFITM2, IFITM3, IFNGR1, IFRD1, IFRD2, IFT38, IKZF5, IL15RA, IL1R1, IL1RAP, IL33R, IL6R, IL6ST, ILF2, ILF3, ILRUN, IMP3, IMP4, ING1, INTS12, INTS15, INTS7, IPO4, IPO5, IPO7, IREB2, IRS2, ITGA5, ITGB1, ITPR3, ITPRID2, JAK1, JMJD6, JOSD1, JPT1, JTB, KAT5, KCND3, KIAA0040, KIF1B, KITLG, KLF5, KLF6, KLF9, KLHL41, KPNA1, KPNA2, KPNB1, KRR1, KRT6B, KRT8, LAD1, LARP6, LBP, LDLR, LIN7C, LMCD1, LNPEP, LPCAT3, LPIN1, LPL, LRCH4, LRP4, LRRC59, LRRC8B, LRRD1, LRRFIP2, LSM7, LYVE1, M6PR, MACROH2A1, MAFF, MAGOHB, MAGT1, MALT1, MAP1LC3B, MAP2K1, MAP3K6, MAPK1, MAPK14, MAPK7, MAPKAP1, MAPKAPK2, MAPRE1, MARK3, MAST2, MAT2A, MBNL1, MBNL2, MCAT, MCF2L, MCFD2, MCL1, MCRS1, MED28, MET, METTL22, MFAP3, MFHAS1, MGAT2, MID1IP1, MPDU1, MPP3, MPRIP, MPST, MRPL18, MRPL3, MRPS12, MRTO4, MSANTD3-TMEFF1, MSH6, MT1F, MT1H, MT1HL1, MT1M, MT1X, MT2A, MTCH1, MTCH2, MTFR1, MTHFD2, MTMR1, MTOR, MTRR, MTUS1, MYC, MYH6, MYO16, MYOT, NAA10, NAA15, NAMPT, NANS, NCAM1, NCBP1, NCLN, NCOA3, NDUFAF4, NEDD9, NF2, NFIL3, NFKBIB, NGDN, NGLY1, NHP2, NID1, NIP7, NIPA2, NIPBL, NKX3-1, NME1, NOLC1, NONO, NOP16, NOS3, NPAS2, NPTX2, NQO1, NRAP, NRIP1, NSDHL, NT5DC2, NUDT4B, NUP88, NUS1, NXT1, ODF2, OGDH, OPN3, ORMDL2, OSMR, P2RX5, P2RY2, PAFAH1B1, PAICS, PAK2, PALLD, PALM2AKAP2, PAPOLA, PAPSS2, PARD3, PARVA, PAX8, PCBP2, PCDHGA3, PCID2, PCIF1, PCNT, PDAP1, PDCD11, PDCD6IP, PDE10A, PDE4D, PDK4, PDLIM5, PDPN, PEA15, PEMT, PES1, PHB1, PHF20L1, PHTF2, PI4K2A, PICALM, PID1, PIGH, PIK3R3, PIM1, PIR, PITPNA, PITPNC1, PLA2G2A, PLAA, PLEKHM2, PLEKHO1, PLIN2, PLIN3, PLP2, PLXNA2, PLXNB1, PNO1, PNP, POGLUT1, POLD2, POLDIP3, POLE3, POLR2D, POLR3D, POR, PPARD, PPFIA1, PPIA, PPM1G, PPP1CA, PPP2CB, PPP3CC, PPP4C, PPP4R2, PPP4R3A, PPP4R3B, PPRC1, PQBP1, PRCC, PRDX1, PRDX6, PRKD3, PRMT5, PRP4K, PRPF4, PRPS1, PSAT1, PSMA3, PSMA7, PSMC3, PSMD11, PSMD12, PSMD3, PSMD8, PSME3, PSME4, PTEN, PTGER3, PTGR2, PTP4A2, PTPN1, PTPN12, PTPRE, PTPRG, PTRH2, PTS, PTX3, PVR, PWP2, PXN, QSOX1, R3HDM4, RAB11FIP5, RAB15, RAB1A, RAB22A, RAB3GAP1, RAB5A, RAB7A, RAB9A, RABGGTB, RAD1, RAD51C, RALY, RAMP1, RAN, RANGAP1, RANGRF, RARRES1, RASAL2, RASSF4, RBL2, RBM19, RBM8A, RBP4, RCAN1, RELA, RERE, REV1, RHEB, RHOBTB2, RHOC, RIOK3, RIPK1, RIPK2, RMC1, RNF126, RNF14, RNF19A, RNF41, RNF6, RPGR, RPL14, RPL15, RPL24, RPL35, RPL37A, RPL6, RPL9, RPLP0, RPLP1, RPS10, RPS16, RPS19, RPS5, RPS6, RPS6KA2, RPS6KB1, RPS7, RRAS2, RRS1, RSRC2, RTN4, RUBCN, RXYLT1, S100A9, SAA2, SAMHD1, SAP30, SAP30BP, SAR1A, SBF1, SCARB2, SCD, SDC4, SDF2L1, SEC14L1, SEC23A, SEC23B, SEC23IP, SEC61A1, SEC61G, SEL1L, SELENOT, SERBP1, SERPINA3, SERPINE1, SGSM3, SH3BGR, SH3GLB1, SHC1, SHMT2, SHQ1, SIK3, SLC12A4, SLC19A2, SLC1A1, SLC1A3, SLC1A5, SLC20A2, SLC22A5, SLC25A14, SLC25A28, SLC25A36, SLC26A2, SLC29A2, SLC35B1, SLC35E1, SLC38A1, SLC38A2, SLC39A14, SLC4A7, SLC52A2, SLC6A8, SLC7A1, SLC7A2, SLC7A6, SLC7A8, SLCO2A1, SLCO3A1, SLCO4A1, SMAD5, SMARCA4, SMN2, SNRPA1, SNRPB, SNRPD1, SNRPG, SOCS6, SORT1, SOS1, SOS2, SOX18, SPAG9, SPCS2, SPCS3, SPINK1, SPTSSA, SRM, SRP19, SRP72, SRPK2, SRPRA, SRPX, SRSF1, SRSF10, SRSF3, SRSF4, SS18L2, SSBP2, SSR1, SSR3, SSRP1, STARD7, STAT3, STEAP4, STIP1, STK17A, STOM, STRAP, STRN, STX12, STX3, SUMO3, SUN2, SYNCRIP, SZRD1, TANK, TDG, TEAD4, TES, TESK1, TEX261, TEX30, TFPI2, TGFB2, TGFBR2, TGFBR3, TGIF1, TGIF2-RAB5IF, TGM2, THBS1, THOC5, TIMM17A, TIMM23B, TIMM44, TIMP1, TIMP3, TIMP4, TINAGL1, TKT, TM4SF1, TM9SF1, TMCO1, TMED5, TMEM11, TMEM135, TMEM165, TMEM259, TMEM43, TMEM70, TMX1, TNFRSF11B, TNFRSF12A, TOLLIP, TOMM20, TOX4, TPD52L2, TPRKB, TPST2, TRA2B, TRAFD1, TRAM1, TRAPPC3, TRIM27, TRIM28, TRIO, TRMT1, TSPAN3, TSPYL2, TTLL12, TTPAL, TUBA3D, TUBA4A, TUBB2B, TUBB3, TUBB4B, TUBB6, TUBG1, TUSC2, TVP23B, TXLNA, TXNRD1, U2AF1, UAP1, UBC, UBE2D3, UBE2G2, UBE2L3, UBE2S, UBE3A, UBE3C, UBFD1, UCHL3, UGCG, UGP2, UPF1, USO1, USP12, USP47, USP7, UTP3, VARS1, VCL, VCP, VEZF1, VPS13D, VPS26C, WAPL, WARS1, WDR1, WDR46, WDR74, WDR77, WTAP, WWC1, WWTR1, XBP1, XPOT, XRCC4, YARS1, YBX3, YKT6, ZBTB43, ZCCHC2, ZDHHC3, ZMYND8, ZNF143, ZNF593, ZNF682, ZNRD2

Column: Table_5.XLS-PPI_Network_for_DiSig-Label
Caption: their degree value. The PPI Networks of DiSig and IsSig can be found in **Supplementary Table 5**  The PPI networks of DiSig and IsSig and their nodes (degree value and betweenness)  Click here for additional data file
Genes (172): ACTB, ACTG1, ADM, ALB, ALK, AMPH, AP2A1, APOA1, APOA2, APP, ARNT, ATOX1, AURKB, B3GNT7, BCL2L1, BGN, BIN1, BIRC5, BLM, BRSK1, CARM1, CASP3, CASP6, CCL3, CCR2, CCR3, CD163, CD3D, CD74, CD8A, CDK1, CDK5, CENPA, CFH, CHD9, COL14A1, COL16A1, COL9A1, COPS5, COPS7B, COX17, CXCL10, CXCL2, CXCL8, CXCL9, CXCR2, CXCR4, DCN, DMD, DNM1, DPT, EFEMP1, EGFR, EGR2, ERCC6L, F13A1, F2, F2R, FBLN1, FBLN2, FCER1G, FGA, FMOD, FYN, G3BP1, GNAQ, H2BC21, HBA2, HBB, HBD, HDAC2, HLA-A, HLA-DQA1, HMGCS2, HNRNPA1, HNRNPD, HNRNPH3, HOPX, HP, HSP90AA1, HSPA2, HSPA5, HSPA8, IER3, IFIT3, IGF1, IGFBP3, IGFBP7, IL10, IPO7, ITGA4, ITGAM, ITGB2, ITIH4, JAK2, KLK3, KPNA1, KPNB1, LRP1, LRRK2, LTBP3, LTBP4, LYN, MAPK14, MAPT, MMP13, MMP2, MMP9, MSH2, MYH6, MYL2, MYL3, NCBP2, NCOA1, NES, NFKB1, NTRK1, OGN, OMD, PABPC3, PAFAH1B1, PCNA, PIM1, POSTN, PRKCD, PTGES3, PTN, PVR, RAC1, RACK1, RAMP2, RANBP2, RGS4, RNASEL, RPS23, RPS9, SAMHD1, SDC1, SDC4, SERPINA3, SERPINE2, SGCE, SMAD4, SNCA, SND1, SOD3, SPARC, SPP1, SRC, SRF, STAT4, SYK, SYNM, TF, TGFB1, THBS2, THY1, TIMP3, TNNI1, TNNT1, TP53, TTN, TUBA1C, TUBA3E, TUBB2B, UBC, UBE2I, UCHL1, VTN, XRCC4, XRCC6, XYLT2

Column: Table_5.XLS-PPI_Network_for_IsSig-Label
Genes (185): A2M, ACAN, ACTG1, ADM, AKT1, ALB, ALK, ANKRD1, AP2A1, APOA1, APOA2, AR, ARNT, ATOX1, AURKB, B3GNT7, BCL2L1, BGN, BIN1, BIRC5, BLM, BRSK1, CARM1, CASP3, CASP6, CCL3, CCL5, CCL8, CCR2, CCR3, CCR5, CD163, CD3D, CD74, CD8A, CEBPB, CENPA, CFH, CHD9, CLU, COL14A1, COL16A1, COL1A1, COL1A2, COL9A1, COX17, CREBBP, CXCL10, CXCL2, CXCL8, CXCL9, CXCR2, CXCR4, DCN, DHX9, DPT, EFEMP1, EGFR, EGR1, EGR2, EIF4G1, EP300, F2, F2R, FBLN1, FBLN2, FKBP5, FMOD, FN1, FOS, FOSB, FYN, G3BP1, GNAQ, GSN, H2BC21, HBA2, HBB, HDAC2, HLA-A, HLA-B, HLA-DQA1, HMGCS2, HNRNPA1, HNRNPC, HNRNPD, HNRNPH3, HOPX, HP, HSP90AA1, HSPA2, HSPA5, HSPA8, IER3, IFIT3, IGF1, IGFBP3, IGFBP7, IL10, IPO7, ITGA4, ITGA8, ITGAM, ITGB1, ITGB2, ITGB3, ITIH4, JUN, JUNB, KLK3, KPNA1, KPNA3, KPNB1, LRP1, LTBP3, LTBP4, LUM, MAPK1, MAPK14, MAPT, MDK, MMP13, MMP2, MMP3, MMP9, MSH2, MYH11, MYH6, MYL2, MYL3, NCBP2, NCOA1, NFKB1, NTRK1, OGN, OMD, PABPC3, PCNA, PIM1, POSTN, PTGES3, PTN, PVR, RAC1, RACK1, RAMP2, RANBP2, RELA, RGS4, RNASEL, RPS23, RPS27A, SDC1, SDC4, SERPINA3, SERPINE2, SMAD4, SND1, SOD3, SPARC, SRC, SRF, STAT1, STAT3, STAT4, SYK, TGFB1, TGM2, THBS2, THY1, TIMP2, TIMP3, TNNI1, TNNT1, TNNT2, TP53, TPM3, TTN, UBE2I, UCHL1, VCAN, VIM, VTN, XRCC6, XYLT2
